Gene lists read by software from the paper's tables and supplementary files (Rummagene). Names were converted to human gene symbols, whatever the organism studied; row order is not kept.

Genes (15): AKT3, MAP2K1, MAP2K2, EGF, CRYAB, AKT1, HRAS, PIK3R1, EGFR, NRAS, ERBB2, MAPK1, MAPK3, AREG, TGFA
Column: 1471-2164-8-258.nxml--Unnamed_0
Caption: N, ERK1, ERK2, and a KRAS-amplicon signature (identified and defined in Herschkowitz et al. [3**5**)  Associations between Clusters #1–3 and individual genes using the NKI295 sample setEGFRHER2HER4*TGFAAREGEGFCRYABKRAS ampliconKRAS geneHRASNRASPIK3caPIK3R1AKT1AKT2*AKT3MEK1MEK2ERK1ERK2

Paper: PMC2014778
